Source: Rummagene, which extracts columns of genes from supplementary tables. Genes are given as human symbols even where the study used another organism, and not in the table's order.

Genes (81): SPP1 NNAT ZFHX4 DNAJC21 CSRNP3 MAPK8IP2 TMF1 POU3F4 PAFAH1B1 ATF5 FRZB PBX3 NOTCH1 DDIT3 WNT7B NR2F1 HOXB2 FGFR3 PBX1 MDFI SOX9 OLIG2 TUBB2B HOXA5 DKK3 VDAC1 GPC4 ZBTB18 AFDN GNAI2 RARA CEBPB TSC22D1 NCOR2 LTBP4 NPAS3 ID1 SOX4 WNT7A ZNF827 HLTF NR2F6 WNT4 KLF3 OLIG1 RTN4 NR2F2 ZMAT3 HES1 DACT3 ERBB4 CARHSP1 SYT1 EBF4 POU3F3 SHISA3 JUND NR3C1 JUN NTRK2 HEY2 TUT4 MYBL2 NMU HOXD8 TGFB1I1 EDNRB PLK2 GPC3 SERPINE2 SNCG KIF1B ABAT HES4 NKX2-2 FJX1 GNAI1 RFX4 NFKBIA MEIS3 NRARP
Column: v1.xml-Extended_DataTable_2-genename

Paper: PMC12459908
